Paper: PMC12643997
Source: Rummagene, which extracts columns of genes from supplementary tables. Genes are given as human symbols even where the study used another organism, and not in the table's order.

Column: Supplementary_file_1.docx-0-Item
Genes (7): CR1, CR2, SP1, SP2, SP3, SP4, ZFYVE1
